Paper: PMC7442652 (part 10 of 14)
Gene lists read by software from the paper's tables and supplementary files (Rummagene). Names were converted to human gene symbols, whatever the organism studied; row order is not kept.

Column: 41467_2020_17876_MOESM7_ESM.xlsx-Data_4-Unnamed_4
Caption: network is built by extracting PPIs from PPI network between cell-type-specific genes (Supplementary Data **4 and Supplementary Note 4**)  Supplementary Data 4
Genes (1542): ITPR2, LAP3, RTN4, ARL6IP6, NUP214, XPO1, SOX10, CILK1, MOBP, C16orf89, PREX2, TBC1D17, TMEM87A, PDIA4, GANC, ZSWIM6, ATXN2L, ATAD2B, CDK6, RBM26, PPP2R3A, SH3RF1, RGMA, S100A13, LRRC3B, TK2, CACFD1, TMPRSS5, CNTN2, SPINT2, WNK1, SGK3, KMT2C, DISC1, MGRN1, ARFGAP1, HSPA2, GPAM, RASSF2, RAMP1, TUBA1A, DACT3, ERI3, S1PR1, TRAM1, MTUS1, PACS2, LINGO1, RALGDS, CPNE1, BACE2, NCOA7, KIFC2, TMBIM1, MAN2A2, TNS2, GRAMD1C, MITF, WTAP, ARHGAP1, NSUN5, SLC35B3, RAB30, CLDN10, OTUD7A, PRNP, NSMF, FCHO1, SPEN, BACH2, CIRBP, RPL36, KIAA0930, MAP3K19, LRIG1, HTRA1, GPRC5B, PAQR4, CHD7, YES1, GPR37, FCHSD2, HAPSTR1, MLLT1, EEIG1, ADAM10, SVEP1, SMPD4, ZCCHC24, CTSF, ELAPOR2, DYSF, WDFY2, RALGAPA2, MOG, ST3GAL5, TYRO3, LCORL, PBX3, TNS3, USP54, NTNG2, CNTNAP4, GABARAP, AMD1, ZBTB7A, PPM1B, MYO9B, GPM6A, ZNF146, FYN, TUBB4A, SEMA3C, LYPLAL1, DCXR, DICER1, FXYD1, PKD2, CDK19, ABHD17A, RNASE1, TECPR2, ADGRV1, LRP1B, LDLRAP1, ALDH1A1, CATSPERG, FGFRL1, PRDM16, POLR2I, LRP2, DEK, SLC2A1, MSANTD2, FBXO7, NAALADL2, MFAP3L, TSC22D4, MGAT5, JAM3, STOM, MTERF1, SNTA1, PAPLN, H2AJ, HS3ST5, AGAP3, DRAM2, GORASP2, NCAM1, TPP1, RPS17, GRID1, EPS8, SH2B1, CASD1, AFMID, FEZ1, SLCO1A2, ZNF638, MT1E, B3GAT1, LRP6, GATM, LZTS2, MT1G, CEP85L, PARP6, PRCD, CANX, ATXN2, BIRC6, PTOV1, PTPRK, LAMA2, ERMARD, AP3S2, TTC14, NACAD, RAI14, CDK17, EP300, PABPC1, FAM193B, NACC2, TMEM98, PCSK6, CHD9, CSNK1A1, YTHDC1, MTA1, PUM2, NRF1, C6orf62, COL18A1, UGGT1, C21orf91, ARHGAP31, OAF, OLIG1, NSMCE2, RAB11B, CERCAM, THBS2, LATS2, SLC22A23, SOX5, ARHGAP5, IST1, SIRPA, BSG, EDNRB, MAML2, SPRED1, AMOTL2, TPCN1, CCNL2, RNF19B, TRIM28, SPP1, DPF3, YPEL2, MYO1E, ASPA, RAB8B, TTYH1, TRMT13, CAPS2, SVIP, LSS, CD55, WSB1, FGFR3, NADK2, BHLHE41, DHFR, CPPED1, SPTLC2, ENPP2, SLC4A4, HSD17B4, NTM, AP4E1, FAM221A, ELMO1, SGMS1, PPP1R21, PRCC, DEPTOR, GRINA, MAPK8IP1, ITM2C, ZC3H12C, PRTFDC1, ACSBG1, DAZAP1, ACTB, CLMN, YPEL3, AMER2, PKP4, PSAP, LDLRAD3, NDUFS7, EPN2, SUMF2, NPIPA5, WIF1, KCNJ2, ATE1, ADD3, ITGAV, SLC18B1, ZNF706, QDPR, SLAIN1, TTLL9, STXBP6, SMARCD2, ELL2, SGCD, TRA2A, SH3PXD2B, ELAVL3, SPATA6, RPLP1, TRMT1L, EGFR, CDH20, ESRRA, SLC4A2, IGF1R, SLC25A33, XPO6, CPSF7, H3-3B, SSR1, SHISA4, HERC2, KDSR, CSGALNACT2, VPS13C, INTS1, MAP2K2, DENND5A, AP3B1, NASP, DTX4, TTYH3, TMTC4, DAZAP2, TMEM125, PPP1R12B, ACSL1, PIK3C2A, WDR59, ZNF358, PCED1A, HNRNPDL, SSNA1, LGR5, ACAP3, TBCB, SLC47A1, NEMF, CDKN1C, VRK2, KNOP1, SEC61A1, EFTUD2, TMEM258, RASGEF1B, TAB2, KIAA1328, SYMPK, STK3, PPIA, ANLN, NDRG1, ABTB2, ZMAT3, HNRNPH1, NOVA1, CADM1, GALNT13, CEP170, NT5DC1, RFFL, ARHGEF10, ACACB, SREBF2, AASDH, ZNF609, UBE2G1, TBC1D10B, SOX8, STIM2, RASGRP3, MARCHF8, CPSF1, HMGN2, DPYD, LENG8, VIM, PABPN1, PPIF, DDR1, CLK1, DENND11, TNRC18, MBOAT2, RNF217, ERCC6L2, PCBP4, MBP, NDUFA3, SCARB2, GNAI1, ABCC9, PRPF40B, HHIP, ARHGAP24, ATN1, NDRG2, KIF2A, ANKRD44, CSPP1, ADORA1, SSPN, FOXN2, PSME4, ACER3, PACSIN3, LGALS3BP, RAB34, SLC1A4, SIK3, PPM1G, SF3B1, MVD, EMC10, PEAK1, RTKN, AASS, BMPR1B, SFXN5, SLC15A2, CA2, TSPO, TSPAN3, POGZ, CDC50A, LGI4, CXXC5, ARID1A, LAMP1, PUM1, ANKRD40, NHSL1, CAMK2N1, TCF7L2, HPSE2, SLC27A1, DOCK5, TTLL7, CBFB, EVI5L, REEP3, KAT2B, CYTH1, PTPN13, FOXO1, PPIB, UFL1, GPBP1, PRPF39, ARL17A, NELFB, PER3, NSRP1, UBL5, ATP11A, EFNA1, ACTG1, UBE2R2, KCTD8, SCAMP2, CAPN3, RIN2, PLXDC2, AFF1, CDC42EP4, TMBIM6, PLEKHB1, TULP4, TAOK3, TET1, DPP7, VARS2, NENF, ZBED5, CHADL, ARID4B, RYBP, PTTG1IP, TMEM132A, SLC7A11, RPLP2, ZFYVE16, ARHGEF37, POU3F3, TPPP, ENPP4, INF2, TNKS, ZHX3, ENHO, CUEDC1, POMT2, CD63, TSPAN15, SMAD2, ANP32B, SOBP, GPC1, ITGB8, AP1B1, TIMP2, NAPEPLD, ZNF445, DIO2, TESK2, LCOR, ARAP2, RASSF4, GPR62, EML2, CLU, FAM124A, PLEKHG3, WASF2, ST6GALNAC3, ALCAM, CARHSP1, PSMD11, FIS1, KIF6, PREX1, CDC42EP1, JUP, SYNJ2, ZNF608, MBD6, NPL, NFIA, HLA-A, ZNF98, TMEM63A, ANAPC5, RAB11FIP2, RALGAPA1, CLIP4, NCKAP5, KLF7, SPOCK3, ARFGEF3, NPC1, PAMR1, NEK7, CLDN11, IL6ST, FKBP9, ANKIB1, KIAA1755, PHC2, NFIC, WFIKKN1, ASXL2, GAB1, CREB5, DDX46, MFGE8, TNRC6A, ANAPC2, FTH1, CYP27A1, RHOU, HBP1, MAP7D1, KIF13B, PRR5L, TRMU, DDX17, CIC, ERMP1, LLGL1, TDRD3, SAP30BP, PDLIM5, HEPACAM, NEK3, SH3TC2, EFEMP1, GAMT, ABHD17B, CRYAB, LARP7, PACC1, KLK6, PRDX6, FAT4, NPLOC4, CDC16, ARHGEF4, TJAP1, WLS, CEP350, SEPTIN2, SERF2, BRSK1, PIEZO2, AHCYL1, LGR4, SLC13A5, DUS1L, RAD51B, MACF1, RAB10, WWC1, AGA, LRP4, TCF12, LRP1, ANXA4, CPD, STON2, PLEKHH1, PLPPR1, DNER, PLPP2, GTF2F2, STX4, SEPTIN4, PPP2R2B, PLXNB1, BMP2K, IRF2, RPL18, CDK18, UBL3, SNRPG, SHKBP1, ABHD12, SPAST, APC2, RAB40B, PAFAH1B2, PNPLA6, ARID2, CNKSR3, DDX5, KCNMB4, SLCO1C1, STARD13, TECR, KLHL24, ARAP1, BOK, EZR, PBRM1, RHOBTB3, RAB21, NUBPL, PON2, INO80D, TBC1D5, PRKACB, FAF1, PLD5, NFIB, ADD1, TBC1D12, LUC7L3, FLT3, KIAA2013, ANKAR, CLIC4, LANCL1, TMA7, PRDX1, ZNF280D, LTBP1, LTN1, RSF1, DIP2C, DYNC1LI2, TMEM184B, WDR6, TSPAN5, SLC3A2, ZHX2, STRN, PDE8A, FAM133B, DAG1, UBE2Z, SUCO, DPYSL2, UQCR11, EMID1, SERINC5, NKAIN3, NFIX, PTGDS, TMEFF2, FAR1, ARRB1, PSIP1, ZNF708, PTPRZ1, GLUL, SLC12A2, CAPZA1, FBXW5, FAM222A, SLC38A2, INPP1, DLG2, ZFHX3, SLC25A13, ARHGAP12, KIF13A, MYRF, CDC42SE2, HDAC11, CTNNA3, JUND, PPP2R5A, APPBP2, DNAJB2, CLCN7, ENO1, EFS, RAPGEF3, DLG1, ZC3H11A, KIAA1958, RCBTB1, HP1BP3, MT1M, SRGAP1, RASAL1, MAP7, MTMR2, BCAS1, SEMA4D, PPP1R14A, MAG, ETNK1, SLC39A11, CLDND1, HSD17B3, DPH6, FTL, S100PBP, SNRNP70, ST18, GFAP, ACSS1, SPAG9, GPR37L1, BCAN, TMED10, B4GALNT4, RRBP1, COL5A3, ADAMTS4, KIF1B, AGT, FRMD5, PSD3, STEAP1B, ELF2, LPP, PHACTR3, LHPP, CPXM2, TRPS1, S100A1, BTBD3, PDGFRB, CSNK1E, CDC42BPA, NME3, SUCLG2, ANKRD36, BTBD7, KCNJ10, PCBP1, ITGB5, CERT1, MXI1, SEPTIN8, CECR2, PLLP, AGTPBP1, SPCS3, NKX6-2, MAP4, NKAIN2, VWA1, PADI2, FERMT2, ZNF704, FHIP2B, WDR20, PHLPP1, AUP1, FADS1, WFS1, ADSS2, AK5, BEST1, MOXD1, EFHD1, C1orf198, CLASRP, SLTM, CDH19, CREBBP, IRF2BP2, TJP2, INPPL1, C1orf122, GNPTG, STK39, GLDN, SCD5, FAM171A1, LPGAT1, GPSM2, ZNF24, USP47, UNC5C, SLF2, ADAM12, AIF1L, SPOCK1, CTTN, BCAS3, VEZF1, EMX2, ADGRA3, TMTC2, FAM107A, ZFHX4, PCBP2, ENOSF1, RPS6KA5, PLSCR4, RHOG, LIPA, BAZ2B, DIP2A, WDR48, KCNH8, COX20, PRRC2C, FAXDC2, DOCK10, C16orf46, MKRN3, MFSD6, VPS4B, RFTN2, TMCC3, PHGDH, CHKA, FBXL4, SLC31A2, ARHGAP21, APBB2, TULP3, ZFAND5, ENDOD1, RPL30, HAPLN2, FRYL, USP34, PDE1C, ANKRD12, CSRP1, COMMD10, DOCK9, MOB3B, NFASC, CTSH, SRRM1, SLIRP, FGD4, SH3GL3, GTF2IRD2B, SSBP2, INSIG1, NIPBL, PHIP, LRFN4, CEP128, SLC48A1, LRCH3, ELF1, DNAH17, EDIL3, UST, SEMA5A, CPQ, CBR1, GJB6, TLE4, KCTD7, ABL1, ZIC1, CD9, FAAH, RPS29, TMCC2, SASH1, ZNF862, CFL2, YAP1, CCDC122, SCD, FAM181B, LITAF, GAREM1, SREBF1, STARD7, AMZ2, MEGF10, PAPOLA, TFEB, GRM3, PFN1, PTBP2, RAP1GDS1, RDX, PRR18, STMN4, UNC5B, GOLGA7, RNF130, MEGF9, KAT2A, GANAB, LIMCH1, PIK3C2B, NFE2L2, SCAMP3, DLL1, CRB2, PLPP3, MEIS2, FRS2, GNG5, FIGN, TAPBP, FSCN1, ACSS3, SLC24A2, ALDH2, RPS28, PBXIP1, ZBTB44, TMEM259, ABCA8, COL16A1, NPIPA1, AHCYL2, MVB12B, CHTOP, TLR4, WNT7B, GNG7, PXK, ITCH, MAST2, ZDHHC20, TJP1, SLC44A1, SNX1, ABCA2, TOB2, PCSK5, AQP4, CBLB, CRYBG3, MT3, BCKDHB, ATG13, TMEM165, HIBCH, LZTR1, SUN2, PAQR8, TOB1, AP1G1, NHERF1, ADIPOR2, PSD2, EIF5A, ATP13A4, MDM4, TCF4, C12orf76, CADM4, CTNNA2, DHCR24, CPNE2, POLR2L, SLC39A12, FADS2, FGFR2, SFPQ, EPHX1, HNRNPL, MAT2A, SH3D19, DNM3, MIDN, MFSD12, C1GALT1, ZFP36L1, HEPN1, POLR2F, LMTK1, MYO3B, SMARCAD1, KIDINS220, ECI1, ATF7IP, TMEM94, BCL2L14, SHC4, APC, COMMD6, MAST3, EIF3E, OPALIN, BBS9, CHD4, USP40, CST3, MED13L, ACTN2, DCHS2, SNX29, ZSWIM8, SLC25A18, SDCCAG8, FBXL7, DTNA, RANGAP1, UFM1, DEF8, RNF13, CPOX, CFLAR, BBS2, SLC12A6, PWWP2A, VPS4A, FARP2, ETNPPL, ACIN1, LPAR1, FOXO3, OMG, COLGALT2, CCDC88A, PHYHIPL, ITGA7, ATM, SLC35D2, SHTN1, GCLC, MED16, DAAM2, MIB1, PICALM, TTYH2, RNF125, TM9SF3, SOX9, PARD3B, PCDH9, PLD1, SLC1A3, STXBP3, SP4, PSEN1, SAR1B, TMCO1, TNKS2, FUT8, PPP1R9A, PRRC2A, HES1, IZUMO4, SYPL1, SH3GLB2, ZNF536, SGK2, FOLH1, CTDSP2, ITGB4, ANKDD1A, SLC44A2, RMND5A, MT2A, AKAP6, EXOC1, FUT9, NCAM2, PEX5L, NEO1, DMTF1, EXOC6B, DMXL1, TOM1L2, TPPP3, TERF2, INVS, RICTOR, RPL37A, RAP1A, ENOX1, ZNF281, MBNL1, TCP11L2, RNF5, PHLDB1, GAB2, C10orf90, IQCK, GLTP, ZBTB37, TMC6, APLP1, ARHGDIA, PITPNC1, SAV1, RERE, BPTF, PCDH17, RPL34, GNAO1, PTN, DYNLL2, COL9A2, FMNL2, CNP, RYR1, DUSP16, TP53BP2, PTAR1, RYR3, UBXN1, ANO4, PKD1, ITPKB, ITGA2, COL9A3, AKT2, TBC1D13, B4GALT5, UGT8, MBNL2, ELOVL2, KDM2A, CDH1, C9orf85, FDFT1, NRBP2, CDKN1B, ZFP64, ATP10B, GNA14, ATP1A2, SAMD4B, MARCKSL1, HERC3, SLC25A29, GGA1, ZKSCAN1, MRPL41, CEP97, ACYP2, FHIT, PPP4R2, ZNF644, SLC9A9, ARHGEF26, WWOX, ZNF236, BMI1, SYT9, MARCHF1, ANK3, CRADD, SLC26A3, MYO1D, TMEM50A, HES6, DOCK4, P4HB, SEPTIN10, ATG4C, PURA, CDH4, ZNRF3, MLC1, LRBA, CABLES1, MAPRE2, RPL41, BRD10, PSAT1, ROMO1, SH3YL1, SAMD1, WIPF1, SLC5A11, KAT6A, GNAI2, DIP2B, PRPSAP2, CRB1, MEMO1, P2RX7, TP53TG5, SPTBN1, GABBR1, WDR33, CLASP2, DOCK1, AGO2, LRRC4B, BIN1, CREBRF, CYP7B1, LDB3, DPY19L4, QKI, STARD3, DYNC1I2, RNF220, PLCL1, FAM13C, CNDP2, CAT, USF3, SUPT5H, MERTK, RPS18, LTBP3, ATP8A1, INSR, SIRT2, IGFBP7, MSI2, KLF15, F3, NINJ2, GCSH, MAN2A1, ZMYND11, RPS9, GLI3, KLHL32, DPYSL5, TPRN, CD22, RHOB, ZNF292, MYO10, SORCS2, NUCKS1, HYCC1, DCAF17, PIP4K2A, CGN, MATCAP1, MYO6, SALL1, GJA1, NAIP, SLC6A1, LGI3, SCAF4, PCYT2, GSN, STPG2, USP39, MDM2, TNK2, AGAP1, RPL28, HNRNPA3, SHROOM1, RANBP3L, CADM2, ZNF451, SYT11, RBPJ, SGTA, MAP6D1, GLUD1, TUBB2B, RFC1, FAM217B, SLCO3A1, TLK2, PPP2R2A, MAVS, FAM120A, PABPC4, SCRIB, TARS3, RPS15, CCP110, ZNF444, HCN2, PSRC1, PLEC, MAL, WDFY3, PTEN, ARHGAP22, EHD1, MXD4, EMC2, RASSF8, RGCC, MPC1, IKZF2, HIP1, RGS20, PNRC1, APOE, NLGN2, EEPD1, ELOVL5, SRSF6, FA2H, GIGYF1, ZEB2, RGL2, CHPT1, ABCB10, ATP2A2, DAPK2, TMT1A, PARD3, PI4KB, TALDO1, CSGALNACT1, S100B, TMEM64, KTN1, PCMTD2, SELENBP1, ATOX1, SLC27A4, GRIN2C, PMP2, NPAS3, SRRM2, MYO15B, BRD2, POLK, SLC22A15, ARPC5, ACTN4, FZR1, CAMKMT, SEPTIN7, FNBP1, DLC1, RLBP1, ZNF462, ECHDC2, FXR2, KANK1, ENTPD2, SLC35D1, PDK4, MKLN1, MFSD1, ROBO3, SLC16A9, PDE4B, ARIH2, NFATC4, LARP6, NUMA1, CKB, PTMA, RNF139, FRMD4B, SEMA6A, CYP2J2, ABI1, SFT2D1, HDLBP, HBS1L, BRF1, CDR2L, NOTCH1, CMTM5, LRRC1, NCAN, DCUN1D1, SLC11A2, LCNL1, MAP4K5, TRIM2, CDC14B, ASPNAT, PTPRJ, RPL38, FKBP2, USP32, DPH5, ELOVL1, TLE1, FAM171B, SDC4, ADCY5, RNF144A, HMG20B, MGAT4A, FAM193A, EEF1D, ADAP1, COBL, PAQR6, MAN1B1, CDC34, MMD2, LSAMP, SMC3, CPEB2, BBX, SLC1A2, ZNF160, APBB1, OLIG2, PLXND1, YWHAQ, AGRN, TF, SERPINE2, ZNF692, CNDP1, SCAP, GPC5, AMFR, RPL13, ATP1B2, AEBP1, FAM184A, CYB5R2, APOD, CD81, PRKCSH, ZFAND6, PCGF5, COMT, HIP1R, GNAQ, PFKL, SMURF2, SAMD8, AHNAK, SYNGR2, GABRG1, USP5, NKTR, FAM107B, ACADVL, METTL25B, ADGRG1, ARL8A, GPT2, BMPR1A, SECISBP2L, ADRM1, HIF3A, LIFR, TMEM235, MAP4K4, ANK2, SORT1, EGLN3, RHOQ, FKBP5, LRRC63, ZBTB20, TMEM33, IQGAP1, LIPE, MTMR10, MEIS1, MAGI2, SOX2, PIGC, ALDH7A1, GREM1, PLEKHG1, PRPF3, HNRNPA2B1, KATNAL2, KRCC1, ADNP2, DST, SGK1, PMP22, PEA15, ENGASE, MICALL2, CLCA4, RPS27, BRMS1L, MAPK8IP3, B2M, TM7SF2, ERMN, RNF167, PTK2, NDE1, TRIP12, GSTP1, SMAD4, ANKRD28, PPDPF, TNIK, PTDSS2, PRUNE2, PRRC1, BACE1, TAOK1, SRRT, IPO13, TMEM151A, AMPD3, EHMT1, TPD52L1, SHQ1, HIPK2, TMEM144, CARNS1, ENAH, RUFY3, AXL, USP24, ITPK1, EPS15, MED13, PHF21B, DNAJC6, P2RY1, SPPL3, CPM, METTL15, CPE, NXPE3, PLXNB2, SNX6, SPRY2, JOSD2, POLR2A, TMEM123

Column: 41467_2020_17876_MOESM7_ESM.xlsx-Data_4-Unnamed_5
Caption: network is built by extracting PPIs from PPI network between cell-type-specific genes (Supplementary Data **4 and Supplementary Note 4**)  Supplementary Data 4
Genes (1540): ZCCHC24, HSPA13, SEMA3E, ANKS1A, HDAC1, ZKSCAN1, ATXN10, ABCD3, CHST9, ATP13A4, KAT6A, NXPH1, FGF12, ALDH1A3, ADRA1A, TMEM161A, RAD51B, RNF150, PMP2, SERPINE2, PWP1, RHBDD1, RARRES2, LRRTM4, EPC1, BTRC, PCDH9, ZNF652, SLAIN1, PHC2, TEAD1, ARHGAP42, SLC18B1, RAB8B, CLCN3, ESRRG, PHGDH, VWC2, SMOC1, ANKRD28, MXI1, SPCS2, MPPED2, ZNF423, ITM2C, CUL5, TEFM, EPB42, SEPTIN8, DSEL, RHBDL3, LRRK2, CNNM2, THBS4, SLC40A1, MLLT3, B3GAT2, BCAN, NCAM1, CAMKMT, STT3B, STIM1, PEPD, GSTM2, STAT5B, HIPK2, JAM2, PLEKHH2, NGLY1, HLCS, CMTM6, CNTRL, SNX1, SRSF6, ARHGEF38, TRIO, YIF1A, OLIG1, USP54, RBPJ, MYO16, PHF2, TRA2A, FBLN2, PITPNC1, HEPN1, RAB3IP, GPCPD1, CHD9, EMP2, CD63, POGZ, SEMA6A, ZNF438, PARD3, RPN1, ZNF37A, TMEM38B, MTHFD2L, ZMYM2, NSUN3, ARL4A, LRRN1, EVA1C, CHD7, SERPINB8, TSPAN3, BTBD3, CCDC93, FAM120B, PLPP4, ZNF280D, DHRS7B, S100A16, GBF1, BMP7, PLXDC2, DPP6, MTCL2, TRPS1, PCDH17, HMGN1, GDAP1, MMP16, TRIM13, ANO2, GPNMB, CADM2, PDZRN4, PON2, RTKN, ARL2BP, TEK, CLDN10, FOXO1, COL16A1, MTCH2, S100PBP, SMARCC1, DYRK1A, OSGEPL1, TANC2, TAF3, GOLIM4, C1QL1, PKD2, NEK7, NCOR2, ACACB, TNK2, SUCO, GRIK1, NR6A1, NPC1, CLDN5, CNOT4, AMZ1, SLC35B2, CNP, MEGF11, ADARB2, FHIT, CSNK1A1, HPS3, APPL2, ATG16L2, DHRS7, WWP2, DTX2, ZNF100, NF1, CDH4, TLE4, MAP4K5, SHISA4, CYRIB, ANGPTL2, MT1E, PARP14, IFI16, TSHR, TMEM147, HYDIN, COG2, RPL13, ADAMTS17, UBE2J1, ELF1, SPATA6, FOXN2, USP39, HAP1, VAV2, ZNF609, FAM174B, CLASP1, CACNG5, DIP2C, ZNF714, PPM1B, CCNY, NCALD, ARHGEF40, YY1AP1, YIPF4, NKD1, CPEB4, HSD17B7, VTI1A, SGCB, PDE4B, SPIDR, REDIC1, DLC1, LRRC7, MON2, PRMT2, MYT1, FYN, PHC3, PRKG2, CHL1, ALK, INTS10, SGCZ, NTN1, ABHD2, GSN, AKT3, SUGCT, ZNF462, MDM4, NKX2-2, TNRC6C, MAPKAP1, KPNB1, STX17, REEP3, WNK1, CHADL, DROSHA, CA1, METAP1D, TBL1XR1, DLG1, GAB1, ARHGAP10, SLC8A3, ZCCHC14, CCDC90B, MACROH2A2, DNM3, GPR37L1, NCKAP5, PBRM1, TCF12, SLC5A9, UBE3D, CTSO, ABCG1, BRINP3, MED8, ABHD6, SEZ6L, ZFP36L2, FAM13C, SLC26A3, TPD52, BBX, DDX17, MAP3K1, CCDC146, TNIK, NOTCH2, TCF7L2, STK33, PTN, ZNF708, MSI2, NFIB, LRRTM3, TAOK3, NRG2, KIAA1328, CBFB, ANKFN1, MCPH1, ZNF608, ATF7IP, PIKFYVE, PCBP4, TMED10, MBNL1, AKAP12, MAML2, CTNND2, ITGA9, PAN3, SHISA9, UGT8, ST6GAL1, MGARP, MTMR3, NDRG2, CBR1, DHRS12, MTFR1, ANO4, RALGPS2, ITGB4, FNBP4, ENPP4, SMPD1, DENND1B, LYRM4, FMNL3, CRISPLD2, DDX60L, UST, RHOG, WAC, TMEM50B, NTRK3, RRN3, ATP2B4, ALDH7A1, AKT2, SLC9A9, HIBADH, KRCC1, LPL, LPAR6, EGLN3, ASAP1, TTC16, LRRC37A3, ZSWIM5, INSR, ETV1, CFAP100, SLC1A3, TPCN2, CREM, LDLRAD3, YWHAE, PTBP2, GRIK2, UPP2, POU3F3, PREX1, FGF14, TBC1D14, C10orf90, SENP6, TMEM108, TACC2, MRPS25, OSBPL9, SLC8A1, LRP1B, DPH6, SUZ12, PIP4K2A, SH3RF1, DBI, ZMAT3, URI1, EYA2, RNF13, SPPL3, NUP160, MAML1, SPRED1, SNX24, ATP13A5, TMEM196, APC, SRSF3, VPS54, TRIM44, BCHE, TRIB2, MITF, IP6K2, NCKAP1, ZC3H7A, IPPK, CAMSAP2, SPINK5, SASH1, ADGRA3, ASIC4, TMC2, SYT9, TNS3, TM2D1, ANGPT2, ATP10D, SLC22A15, IKZF2, SH3PXD2B, PDGFRA, LSAMP, ENAH, SHISA6, GALNT10, VAT1L, PDE8A, SH3D19, RAVER2, APPBP2, ELMO1, SDCBP2, ZC2HC1A, NT5E, RASSF4, PDE7B, FREM2, RBMS3, SPTLC2, GRM7, SRRM2, ADCY8, PIGC, SOS2, TRAK1, ABLIM3, IL7, SFPQ, PMS1, EHD4, CXADR, ACSL3, VRK2, OPCML, GPHN, C1orf21, GAL3ST4, ANTXR1, SREK1, SLC22A17, TNFRSF21, BMPR1A, SORCS3, CUEDC1, CLIP2, EPAS1, GLIPR1L2, IGSF21, CNN3, MTSS1, PSD3, RAB31, ATIC, OLIG2, SCAF11, SPOCK1, PPP1R12A, LHFPL3, DRC8, MAP4, PGGT1B, PTGDS, LHFPL2, MST1R, GRID1, ZMIZ1, ZNF521, ZFAND4, HNRNPA2B1, ATP6V0E1, GNAQ, GHR, TMEM260, EPHB1, ADORA1, TAF5L, GOLGA6L4, STAG1, ANP32B, COL27A1, PPIB, RIN2, TMEM100, CYP27A1, CPNE3, NR3C2, PNRC1, SLC9B1, RHOBTB3, ACER3, IL6ST, DCC, ZNF98, GNA12, DCAKD, AKAP13, NHSL1, HLA-C, TSHZ1, ZNF195, SGMS1, DENND5A, ZNF471, SALL3, TGFA, NFIA, NPAS3, PRR5L, APBA1, AGMO, MTX2, SLTM, ZFHX4, FAM110B, MB21D2, RFX4, KANSL1L, MUTYH, CRACD, RAB5A, TRAPPC8, PHF21B, ZNF565, ATE1, PDSS2, NFAT5, HERC2, NRF1, NUCB2, ZNF318, CAPZA1, D2HGDH, FKBP10, DPYSL3, PRTG, CADM1, ADAM12, KCNJ10, PCDH15, CAMTA1, GNG7, CSNK1G3, GPSM2, AGPAT5, KMT2C, TRIP12, TUBB2B, PIK3IP1, HMG20A, SPC25, KCNJ16, SNX4, KANK1, TIPIN, DAPK2, COMT, DTNA, LITAF, NSUN6, GPBP1, OMG, ERBB3, AGBL5, TTC17, DCP1B, CTNNA3, FHIP1A, TAB1, KIAA1958, ASTN2, COL4A3, KATNBL1, DOCK10, PID1, ELP4, PIK3CA, ABHD12, ST3GAL6, GCNT2, DECR1, HSPA1A, NALF1, RERE, SMURF2, DUOX1, ZNF260, CLDN1, THBS2, CUX1, SH2D4A, MKLN1, MED4, IDH1, IL17RB, TRAPPC12, NUP42, C12orf76, ATG10, ZIC1, C3, YTHDC2, CSMD1, BEND7, TMEM168, SLITRK3, SAMD4A, NCOA1, KLHL20, CST3, FCGRT, HSD17B12, CHST11, QSOX1, ZNF827, HLA-B, AGO3, NTM, KLHL1, C3orf70, PREX2, MAST2, EPB41L5, BACH2, RXRA, ACTG1, CYP7B1, PDE8B, MBD5, IRF2BP2, TJP1, ZNF365, FA2H, NEDD4, PRKACB, PIBF1, AK3, ELP3, IFI44, LIMD1, GALNT3, CDC14B, CACNG4, CWC27, DNER, PPFIBP2, MIDN, EMID1, NPL, CMYA5, ADGRG1, INTS12, HSPA1B, NEU4, IGDCC3, PTTG1IP, SOX13, MEIS1, AASS, DISC1, LRBA, RBL2, USP24, IRF2BPL, SMAD2, WWOX, HPS4, IMMP1L, ARHGAP5, LUC7L3, GRIK4, SLC22A3, CTTNBP2, PPT1, ETV6, DTWD2, DLGAP4, TMEM115, EHBP1, NAP1L4, ARL5A, EPS8, KDELR1, TTC14, AHCYL1, TM9SF2, GPR17, FRMD4B, RGCC, PRDX1, RAB2B, CGGBP1, ANXA5, DIS3L2, NAPEPLD, PPP2R2B, ICE2, WDR59, ABL1, TRIM2, RBMS2, PLPP3, IRAK2, AASDHPPT, DGKG, LUZP2, REV3L, SLC39A6, LIN52, HES1, EEFSEC, ARID2, NMD3, B2M, SCN9A, SCFD1, TUFM, PTPRE, BCL2L14, AKNA, NSL1, MMS22L, METTL15, SGCE, GINS3, DOCK9, IGF1R, CCND1, SPSB4, PRKAA1, TF, SLX4IP, SNX14, FBXL7, CABLES1, ZFPM2, TVP23B, STIM2, VPS51, PARP6, CLEC2D, SOX8, ITFG1, NUDT5, ASXL2, CLIC4, MYO10, KLHL28, LPP, HMBOX1, BACH1, KIF2A, PTPRM, TTC6, IFNAR1, TNR, AFG2A, ARHGAP21, SIPA1L3, SFRP4, CSPG4, KHDRBS3, PHACTR3, ARNT2, ENTPD1, ZNF397, SMARCAD1, PGM1, PROM1, FIBIN, EDEM3, KLF3, DPF3, SLC44A1, SLITRK1, TET2, BLMH, DENND6A, BAZ2B, FBXO7, HNRNPR, MRPL19, UMAD1, ENOSF1, LRP6, SLC35F5, IRF2, WFDC1, RNF180, GLTP, TTYH1, GAL3ST1, FUS, MLEC, USP43, NKAIN3, RIMKLB, SOX5, WDR11, SRP54, WLS, XRN1, MACF1, TET1, TBC1D5, SLC24A3, HPD, RMDN1, CDK13, HNF4G, KIAA0319L, ALDH9A1, TMT1A, DCTN4, HIF1A, KIF13A, AKAP19, ZNF430, RPN2, PNISR, SSPN, TRAF3IP2, CDK6, MARCHF10, XYLT1, SPRED2, ATM, ADGRB1, DENND2A, CD9, ANGPTL1, MFF, SNX7, ARHGAP12, MRPL42, PTCH1, LDLRAD4, TMEM132D, NIPBL, DDAH1, CNTLN, ZNF718, MT3, KIDINS220, FAXDC2, HIP1, ATP2C2, CAPN2, MED13L, DOCK5, BBS9, DCAF13, ERGIC1, ZSWIM6, CREB5, SLC25A13, LGALS3BP, MFGE8, PLLP, DDR1, NAV1, CDC14A, PACC1, GRAMD1C, CBR4, PGCKA1, KCND2, TAPBP, KCTD3, KAZN, KCTD8, TTC21B, KIF26B, VSTM2B, EXOC1, KDM2A, ZHX2, CDC73, PRSS48, MEIS2, COG4, ZNF793, PDLIM5, CXXC4, AKAP10, CSMD3, FOXO3, GRIA2, ZNF638, CCDC122, PLCE1, BCR, ANKAR, VSX1, NLGN1, STK39, TANC1, ZC3HAV1, ETV5, TMEM161B, CALCRL, GNG12, LINGO1, RHOQ, GTF3C6, GPC5, CMTR2, FCHO2, RUNX1T1, ZNF326, UBE4A, KCNIP1, CDC42SE1, AGAP1, TOX, PYGO1, BCKDHB, SLF2, PPP6R3, ITPR2, BCL6, TANGO6, STXBP3, UBAP2, SBF2, LRRC4C, OTUD4, PRELP, ZFR, PIGN, WDR70, SFT2D1, PLPPR1, TMEM135, PEX13, H3-3B, RDX, PPP3CC, MT1M, PSD2, KCNQ1, SENP7, CUTC, SNRK, BLM, EXOC7, HELZ, RAB10, KDM1A, URM1, TMEM163, CA8, SGIP1, THEM4, ZFHX3, FIGN, PEAK1, ERBB4, GALNT2, TMCO1, CEP85L, CRISPLD1, CFTR, CALD1, PPP2R5A, CSGALNACT1, ARID1A, SOX4, SGK1, GRID2, SHC3, FN1, IQCK, MIB1, GSK3B, STK32B, AFAP1L2, SUMF1, CASD1, ZNF730, COX20, NINL, ZNF577, GALNT13, FAM135A, COL8A1, APBB2, CCDC102B, SDCCAG8, SNX13, SEPTIN2, PELI1, PXDN, SCARB2, DOCK1, STK32A, MAU2, PMP22, SEL1L, PRP4K, MEGF10, EGFR, LAMA4, SMIM14, TNFRSF1A, FCHSD2, SIK3, DAB1, CETN3, SENP2, CDH10, S100B, ZBTB44, LRCH3, CMTM5, CARF, CTTNBP2NL, SLC35D4, NCBP1, COBL, COL20A1, SMCHD1, ARHGEF26, PLAT, ZNF749, PODXL2, ALDH18A1, PCCA, NOL4, NRXN1, AKAP7, LIMA1, ITGAV, CADM4, NCAM2, LANCL2, DST, UFL1, GTF2H2, EPN2, SCN1A, HNRNPC, ARHGEF1, TLK2, EDNRB, HTRA1, CDH13, KCNH8, EPB41L4A, PCMTD2, NME9, TMEM59, CHST12, C5orf15, TRIM62, RPS6KA2, NAA15, GPR158, RRP1B, ADAMTS6, PRKCA, DENND4C, PLD5, MARCKSL1, PRTFDC1, SCN3A, ITGB8, APIP, PAPSS1, MYO15B, FANCL, SLC16A9, CCDC88C, RGS22, RNF130, ELMOD2, AQR, VCAN, ANO6, SYT17, CCDC50, SLC39A1, WSB1, L3MBTL4, ANAPC16, ACTB, PHLDB1, ZFP14, PCTP, TTLL9, USP3, PAXBP1, CIRBP, NELL1, CNTNAP5, TSC22D4, ABTB2, FARS2, ATRNL1, PRKD1, GAB2, SLC25A27, EVI5L, VEZF1, RMDN2, KCNT2, ST8SIA1, CACHD1, ACAP3, ATAD2B, ARID1B, HIBCH, RAB2A, KLHL9, PTPRG, CD82, ANKRD10, OSMR, QKI, ZNF407, CDK5RAP2, SCD5, MGA, ASAH1, PIK3R1, ILF2, PZP, ZNF84, PER3, SIRT2, MDGA2, TRAF4, ARHGEF10, C2orf80, RCBTB1, TTC28, ZDHHC21, GCSH, SHC2, PHLDA1, STX8, RASSF2, GYPC, COL11A1, NTN4, GNPTAB, TNS2, FERMT1, GSAP, ZNF33A, MBP, NRCAM, ZEB2, DEGS1, HEY1, HFM1, DPF2, GATM, LRP2BP, RFTN2, CCSER2, B3GNT7, PDZD2, IFI6, RCN2, PTPRZ1, MALRD1, CHDH, NASP, SCFD2, PICALM, GPD2, SLMAP, PLPPR5, SCAMP1, ZNF75A, IFITM10, ALCAM, NINJ1, GFRA1, FOXN3, TSC22D1, SOX10, PPP1R9A, METTL25, EXOC4, FKBP5, VIPR2, SALL2, EHD3, TERF1, NTNG1, NSMCE2, FGFR1, RHOC, ITGA8, CNTFR, DENND2B, ZNF559-ZNF177, MPST, C1QL2, WSCD1, COLGALT2, GRIK3, HEPACAM, PHLPP1, CDK19, PDCD6IP, TIAL1, ECHDC2, TNFAIP6, PDGFC, NKAIN4, HLA-A, RFX7, SLC8B1, USP40, PTGR3, CHST8, DMXL2, NOSTRIN, ATP1A2, ATP10B, AFAP1, MKRN3, BAALC, SGCD, HNRNPA3, FBXL4, PDE6D, GRAMD1B, SERINC5, PRRX1, SNX22, IL1RAP, ACSS1, ZFAND6, EMC10, ME1, ARHGAP22, ZFYVE16, PPP2R3A, SUCLG2, ETFA, CHRNA4, STK17B, PARD3B, ZNF516, CSMD2, MPZL1, FABP7, NEO1, PGAP1, RELL1, MT2A, PCSK5, CUL3, UGGT2, C11orf65, SOX6, GPR155, RPS28, TOM1L1, DSCAM, PDE9A, TIMP2, COL9A2, SOX11, SEL1L3, CLASP2, TRIM9, EPHX1, PTPRJ, RALA, LIN54, CBX5, KMT5B, ATP1B2, FRYL, RORA, DGCR2, PHF21A, CHKA, COL9A1, CBLB, MMD2, CECR2, EXOG, INTS7, GPC6, TMEM132C, PAG1, CREB3L2, TMEM131, ANKRD44, ZBTB20, AGAP6, ZNF345, SMOX, KMT2E, NT5C3A, BBS2, PELI2, CDKL1, RAPGEF1, TIMP4, NACC2, NFYC, NOS1, SH3GLB1, EP300, RBL1, PINLYP, C2orf68, BTD, RASGEF1B, PSAT1, FOXJ3, GALR1, ZNF852, N4BP2L2, MANF, SIL1, DPY19L4, ZNF208, CSPG5, TMEM167A, SCRG1, SMAD3, GPRC5B, MAP4K4, PLXNB1, CORO1C, ARSB, CDH11, EFS, LIMS1, BPTF, ILDR2, SYT11, PTAR1, RALGAPA1, PAMR1, BCAS1, USP47, FADS2, XRCC4, ASCL1, GLCCI1, XKR4, AHDC1, GPM6A, CAPN7, ZEB1, FARP2, ZCCHC7, LRP1, ITGB1, NCOA2, TMEM94, RHOJ, COL4A4, TFCP2, PRKRA, G6PC3, RPP30, CAT, HNRNPLL, NFE2L2, AFF1, TSPAN11, CPB2, PBX3, GSTP1, DNAH11, KLHL7, SLC1A2, KAT2B, ESR2, FNDC3B, MAPT, LARP7, INF2, CC2D2A, CRADD, XXYLT1, TSPAN18, VWA8, RNF144A, ZFP36L1, PUM1, SPSB1, ST3GAL5, PCBD2, CEP162, CDH20, CD81, PSMA1, COL5A3, ZNF207, MGME1, MGLL, SNTG1, MARCHF1, NBEAL1, SPARC, ARHGEF4, SPDYE2, WDFY2, PLEKHA2, ORMDL1, PTPRT, TMBIM6, HIP1R, ARMC8, MTERF1, TM9SF3, SRGAP1, DDAH2, VGLL4, SETD5, SDC3, PCDH7, TRMT13, ZHX3, SPG11, CEP70, PUM2, CD59, MROH9, ZNF704, ZNF43, UBE2E2, CA10, SLC39A7, SULF2, TCF7L1, TDRD3, MATN2, SEPTIN10, TNKS, SPOCK3, GSG1L, SPIN1, KLF12, CRB1, SOX2, METTL3, DPY19L3, EBF4, CPSF6, FOS, NOVA1, ITM2B, ASTN1, UBXN2A, SEMA5A, C9orf85, ARHGAP31, ANGEL1, DSCAML1, STXBP6, CTBP2, DZIP1, APOD, EPC2, TLL1, EEF2K, UPF3A, EDIL3, COL9A3, CAPS2, COMMD10, DIP2B, UGDH, RAMP1, SUPT20H, PPA2, CARS2, FBXW11, TMX1, DMGDH, TIGD7, PDK4, ADGRL3, ERCC6L2, CEP97, ARHGAP1, SPEN, APCDD1, LYPD1, CDKAL1, PHACTR4, ASIC1, NAALADL2, P2RX7, NAALAD2, SLC6A1, SLC35F1, CEP170, WIPF1, CSNK1E, INTS8, VEGFA, CNTN1, AGPS, PLCB4, CREB3L1, BEST3, JUN, ADD3, LAPTM4A, RICTOR, ZNF197, ZDHHC14, PLEKHB1, GSTCD, CNOT6, PALLD, LRP4, EIF2S1, CPNE2, HIF3A, SUSD5, CDC42BPA, GKAP1, KCNIP3, CHPT1, SLC1A1, CNKSR3, LIFR, YAF2, NAV2, RPRD2, HMGXB4, KLHL32, PHYHIPL, ST6GAL2, HDAC4, TMEM123
